Source: Rummagene, which extracts columns of genes from supplementary tables. Genes are given as human symbols even where the study used another organism, and not in the table's order.

Genes (11): CXCR4, JMJD1C, CD68, CHI3L1, CREB1, MED1, ILF2, CARD9, HDAC3, DNMT3A, PCCB
Column: v1.xml-Table_1-Probe_ID; v1.xml-Table_1-Symbol; 13019_2026_4413_MOESM1_ESM.xlsx-Table_S3-Unnamed_1; 13019_2026_4413_MOESM1_ESM.xlsx-Table_S3-Unnamed_2

Genes (6): DNMT3A, MED1, PRKD3, MFHAS1, HDAC3, CHI3L1
Column: v1.xml-Table_2-Symbol; 13019_2026_4413_MOESM1_ESM.xlsx-Table_S7-Unnamed_2

Genes (5): ALKBH5, ALOX15, DROSHA, PCCB, PRKCA
Column: v1.xml-Table_5-Probe_ID; v1.xml-Table_5-Symbol; 13019_2026_4413_MOESM1_ESM.xlsx-Table_S17-Table_S17_GCST006414_Atrial_Fibrillation_Cohort_Atrial_Appendage_Tissue_eQTLs_-_GWAS_SMR_Analysis_Results; 13019_2026_4413_MOESM1_ESM.xlsx-Table_S17-Unnamed_1

Genes (496): TRAF3, RPL14, NOP56, CD44, NRIP1, SIRT1, RPLP2, IFNG, DDX17, UBE2D1, CTSK, H2BC18, AXL, FASN, C1QA, SIRT4, USP14, CXCR4, IL4R, RPS6, IL6R, FPR2, CHRFAM7A, H2BC12, CXCL10, GPR137B, BCL6, NR4A2, GPR132, DIDO1, TIRAP, ADAMTS10, SPP1, IL34, NLRP12, H2AZ1, ENHO, PIEZO1, BCL2L1, DLGAP5, DNMT3A, RPS8, HMOX1, ISG15, CTSC, IRGM, H2BC5, STAT3, NME1, RPL23A, PIK3CA, RPL21, CASP1, RPL17, PLIN1, IL1B, VIPR1, CCND1, HES1, PIK3R1, ERN1, GDF15, CD209, EIF4A1, MAFB, CXCL8, RGCC, AKT1, C3, IL17D, CD200, EZH2, TP53, IL23A, IL1R1, PTPN2, RNASET2, MAPK7, SYK, MMP14, DUSP1, STAT5A, CASP8, TICAM1, MPC1, AGO1, CCR7, BMP4, IL6, RBM17, MTOR, MLEC, CSF1, TNFRSF1B, CD200R1, UCHL3, C5AR1, PSPC1, IRS2, VIM, GBP2, FXR2, MANF, IGF2BP2, PTGS2, GRB10, LMNB1, KARS1, NFIL3, PPARG, LRIG1, SPHK2, MORC2, OLR1, MAP3K7, SLC2A3, MTDH, TGM3, SERPINE1, PRKCA, SIRT2, ADM2, MFGE8, H2BC4, IRF1, ABCA1, IL4, SENP3, MUC1, H2AC6, SLC7A11, SPINT1, LPAR3, SIK2, PJA2, FBXO38, TRIB1, CDC42, METTL3, RPS19, TNF, SMURF1, MDM2, PIK3CB, SHPK, RPS3, MS4A7, CXCL16, HAVCR2, SGMS2, RPL9, PFN1, CSTA, CPEB3, INPP5D, DSC1, KRAS, NAMPT, LGMN, CD163, SRSF7, HAT1, RORA, HIF1A, IFIH1, RPL37A, ENG, MARCO, CAT, ODC1, SART1, NHERF1, CMTM6, ARG1, PLEKHO1, RARRES2, FOXO1, PTK2B, PDCD1, COL1A1, MYC, COPS6, UTP18, LGALS1, H3C4, USP12, PAK2, PRKD3, XBP1, LCN2, SLC3A2, REG4, AGER, TRIM24, HDAC1, NOS2, SMAD7, DROSHA, LGALS3, KRT77, ALKBH5, NEDD4L, MMD, SRSF2, EREG, KRT36, PTEN, FGL2, KLF4, PXDN, EIF2AK4, PRKAA1, RPL13, MSR1, TRAF6, EPSTI1, IL10, LATS2, IL6ST, USP7, GAS6, RPS7, BST2, CREB1, FNDC5, TRAF2, CMKLR1, CALM2, KDM1A, NODAL, CD274, SOCS1, TUBB, TERF2, KAT2B, PCCB, LPAR1, PTPN22, AGPAT4, PRDX2, RPL11, ADIPOR2, N4BP1, CD68, VIPR2, TGFB3, SUCNR1, PPIB, GPR55, RO60, ETS1, EIF4ENIF1, S100A9, RPL18A, TREM1, YIPF5, DDIT3, IGF2BP3, PPP1CA, CNR2, CD4, H3-3B, ANXA2, THOC5, TM9SF4, IKZF1, NOD2, JUNB, STAT1, GSK3B, ZHX2, AKT2, SERPINB2, LONP1, DHX15, EIF4B, B2M, NT5E, CD47, GSTM2, PRKCB, JUN, ZBTB3, RAC1, MED1, HDAC3, JAK3, SERF2, METTL14, RPTOR, MMP8, TCF3, TIPE1, GCC1, RPS6KB1, AHR, CCR3, SULT2B1, S100A8, IMPDH2, TFB2M, SLC2A1, CHTOP, SENP1, TNIP1, CDK6, PPP1CB, H2BC11, CHIT1, BECN1, PELI1, ZEB1, SHMT2, USP10, PLGRKT, NUCB2, VDR, STAT6, YWHAQ, H3-3A, ILF3, NLRP7, CD14, NR1D1, EEF2, FLT1, H4C16, PAK1, TNFAIP6, KAT5, SMAD4, TIPE2, CD86, SMYD3, ENO1, CDCA4, KL, SIAH1, EDN1, LOXL2, RPL29, H4C8, DUSP3, PAQR3, ATXN2, HMGB1, CCR2, ATP5F1A, IL12A, EEF1AKMT3, JAG1, USP18, RPLP0, NEU1, COPS3, CARD9, ID3, PARP1, ITGAM, NR2C2, SIRT6, NINJ1, NLRP3, PTGES2, ATF3, TLR2, CX3CR1, PNPLA7, PTPRO, TLR3, COL5A2, LAIR1, ANXA1, PGF, CTSS, SEMA4D, MFHAS1, HNRNPF, SMAD3, ACE, IRF5, IRF3, LPCAT3, DNMT1, RCN1, ALDH18A1, SERPINF1, RGS12, DLST, TUBA1C, VAV3, M6PR, IL4I1, ERP29, KCNN4, NFKB1, SUB1, CCL2, PRKCZ, LDHA, ADA2, H2BC15, CHI3L1, SELENBP1, SIK3, CPSF2, ILF2, LEP, CSF1R, TMT1B, GPBAR1, ABCF1, RPL36, ENO2, DGCR8, ANO6, EGLN3, IGFBP2, ADIPOR1, SLC40A1, RPL28, YTHDF2, COPS8, PLA2G4C, PTMA, NEDD4, SFRP1, CETP, HNRNPAB, NREP, CNR1, PCCA, MERTK, POU5F1, LCN10, KLF6, RPS3A, SCRIB, CTNNB1, PPP1CC, JMJD6, IL16, SORBS2, HSPA5, HMGN2, VEGFA, TRIM21, EP300, COPS7A, PTX3, RAN, PRKAB1, ALOX5, PEBP1, IL32, CHD1, SIRT5, MCCC2, FOLR2, CXCR6, SIGIRR, WDR82, RPSA, RPL3, HPSE, SESN2, ACLY, TLR4, GPS1, TGFBI, GRN, RNF157, IRF4, EIF4A3, HNRNPH1, GATA3, ZC3H12A, TLR9, AKR1B1, RHOC, APOBEC3A, TNFAIP3, TNFSF4, SIK1, UBC, ALOX15, CLIC3, KDM6B, BACH1, LGALS12, JMJD1C, PIK3CG, BCL2, RAB37, IDO1, ASF1A
Column: 13019_2026_4413_MOESM1_ESM.xlsx-Table_S2-Table_S2_SMR_result_of_eQTLs_GCST006414_Cohorts; 13019_2026_4413_MOESM1_ESM.xlsx-Table_S2-Unnamed_2; 13019_2026_4413_MOESM1_ESM.xlsx-Table_S2-Unnamed_22; 13019_2026_4413_MOESM1_ESM.xlsx-Table_S4-Table_S4_SMR_Analysis_Results_for_eQTLs_in_the_FinnGen_R10_I9_AF_Cohort; 13019_2026_4413_MOESM1_ESM.xlsx-Table_S4-Unnamed_1

Genes (495): H2BC12, CHIT1, SLC7A11, THOC5, METTL3, IRF4, RORA, KLF4, PPP1CB, IGFBP2, BECN1, RHOC, HPSE, GRB10, PRKAA1, SMAD3, MS4A7, SERPINF1, DSC1, SMYD3, CD68, CETP, IDO1, MFGE8, HAVCR2, TLR2, MTOR, ENG, EIF4A3, CD200, IRS2, CARD9, NLRP12, PGF, CTSC, GRN, PAK1, HDAC3, ENHO, SCRIB, ZC3H12A, MCCC2, LPAR1, ABCA1, NR4A2, JAG1, JUN, GDF15, MLEC, CD44, TIPE2, TNFAIP6, MSR1, APOBEC3A, COPS8, PTEN, IL6R, PJA2, TUBA1C, STAT6, ETS1, SMAD4, IL23A, USP12, ID3, TNIP1, TLR3, CHTOP, LDHA, GATA3, NHERF1, ENO2, EIF4B, AKT1, DDIT3, DROSHA, SIRT5, GPBAR1, LATS2, LONP1, KRAS, ISG15, HMOX1, ALDH18A1, NAMPT, PFN1, CASP1, EEF1AKMT3, FBXO38, NT5E, MANF, CCR2, DNMT1, IKZF1, MAFB, CHD1, H2BC15, ALOX15, LOXL2, IL6ST, HMGN2, S100A9, HAT1, EEF2, RPS19, RAN, PPP1CC, CCND1, EDN1, H4C8, RNASET2, PLEKHO1, SGMS2, CAT, PTMA, RPS6, HSPA5, EGLN3, INPP5D, BCL2, HMGB1, KAT5, PPIB, GPS1, HES1, SORBS2, CMTM6, PIK3CA, CASP8, POU5F1, TRAF6, COPS6, CREB1, PRDX2, H2AC6, RNF157, IL6, SULT2B1, LGALS3, FXR2, IL4, RPL36, KARS1, NINJ1, ILF3, CALM2, LRIG1, MUC1, LGMN, DDX17, PRKCA, PPARG, S100A8, ZBTB3, GPR55, PPP1CA, USP18, CD4, SIAH1, IL4R, OLR1, SIRT2, LCN2, VEGFA, KL, CLIC3, NEDD4L, H2BC4, MED1, SYK, SESN2, H2BC11, ATP5F1A, RBM17, LMNB1, SERPINE1, PLGRKT, YWHAQ, RPL28, JAK3, EPSTI1, MORC2, BMP4, KDM6B, CXCR6, LPAR3, SHPK, C5AR1, NLRP7, CD47, FNDC5, PTX3, H2BC5, ANXA1, SPHK2, DNMT3A, SUCNR1, CXCL16, HIF1A, RPL23A, ITGAM, MFHAS1, IMPDH2, KDM1A, ASF1A, BACH1, TICAM1, KAT2B, IFIH1, SOCS1, TGM3, IL17D, CCR3, FPR2, JUNB, EREG, FOXO1, SIK3, GSK3B, GCC1, KRT36, UTP18, MAPK7, B2M, TP53, VDR, SHMT2, HDAC1, ADIPOR2, LGALS12, H4C16, LAIR1, SIRT6, ENO1, PXDN, SLC2A1, PLA2G4C, CDCA4, RPL18A, STAT1, SIRT1, SPINT1, TNFSF4, COPS7A, EP300, NRIP1, HNRNPF, DLST, JMJD1C, MYC, STAT5A, RPL11, CCL2, SUB1, RAB37, PIK3CB, FGL2, RPSA, RPL29, RPL21, SIRT4, CDC42, IGF2BP3, EZH2, PLIN1, AKT2, MDM2, TNFRSF1B, CD274, NODAL, AGPAT4, IL34, TERF2, IL32, PDCD1, MAP3K7, ACE, RPLP0, PCCB, H3-3B, PTGES2, TLR4, SART1, CTNNB1, CHI3L1, EIF2AK4, PTPRO, TRAF2, H2AZ1, ATXN2, RGS12, SLC40A1, ERN1, CXCL10, VIPR2, ARG1, DUSP1, ADM2, CMKLR1, ILF2, SRSF7, DHX15, NUCB2, H3C4, SPP1, SLC3A2, SERPINB2, PTPN22, PELI1, WDR82, SIK1, CHRFAM7A, BCL2L1, VIPR1, PTGS2, CSTA, TNF, PAK2, YTHDF2, CD163, DLGAP5, REG4, PCCA, TRIB1, RPL13, IL1B, CTSK, NR1D1, ACLY, JMJD6, MPC1, IL4I1, AKR1B1, MERTK, CX3CR1, NOD2, TREM1, TGFBI, COPS3, PIK3R1, IGF2BP2, TM9SF4, CPSF2, TGFB3, TLR9, MARCO, TRIM21, PTPN2, COL5A2, N4BP1, LCN10, RGCC, CD209, ADIPOR1, M6PR, NEDD4, IL12A, PAQR3, VAV3, RPTOR, SEMA4D, ALOX5, USP7, MMD, GBP2, AHR, LEP, CDK6, IFNG, PIEZO1, ANO6, PARP1, NOS2, SLC2A3, GAS6, SIGIRR, RPL9, MMP8, NFIL3, RARRES2, HNRNPAB, VIM, ADA2, RPL14, IL1R1, C1QA, USP14, C3, ZHX2, GSTM2, GPR137B, RPS6KB1, SERF2, SMAD7, FASN, PEBP1, BCL6, H3-3A, KCNN4, CD14, NEU1, RCN1, TFB2M, SRSF2, ALKBH5, UBE2D1, RPL3, ANXA2, PRKAB1, EIF4ENIF1, AGO1, DIDO1, TMT1B, USP10, STAT3, COL1A1, RO60, RPL37A, SENP1, FOLR2, ABCF1, IRF3, ODC1, TRIM24, CPEB3, PRKD3, MTDH, SFRP1, SMURF1, IRGM, IRF5, CNR1, KRT77, SIK2, TNFAIP3, NOP56, RPS3, CSF1, METTL14, CCR7, NR2C2, NME1, NFKB1, RPS7, MMP14, RPLP2, DGCR8, UBC, CSF1R, FLT1, NREP, YIPF5, ATF3, IL16, SELENBP1, PRKCZ, HNRNPH1, UCHL3, LGALS1, BST2, ADAMTS10, RPS8, RPS3A, CNR2, PRKCB, NLRP3, XBP1, CD86, CXCR4, ZEB1, PTK2B, RPL17, H2BC18, EIF4A1, IL10, TCF3, CXCL8, TRAF3, PIK3CG, CTSS, AXL, RAC1, DUSP3, CD200R1, TUBB, PSPC1, SENP3, KLF6, AGER, GPR132, TIRAP, IRF1, LPCAT3, ERP29, TIPE1
Column: 13019_2026_4413_MOESM1_ESM.xlsx-Table_S5-Table_S5_SMR_Analysis_Results_for_eQTLs_in_the_GCST90043977_Cohort; 13019_2026_4413_MOESM1_ESM.xlsx-Table_S5-Unnamed_1

Genes (500): RPL11, IL13, BCL2L1, RPL5, NAT8, EIF4A3, CCL22, ENO1, IGF2BP3, PAK1, EZH2, BMP4, IL23A, IL6, SMAD3, PIEZO1, ILF3, RPS19, VEGFA, TNF, SELENBP1, RPTOR, TGM3, EPSTI1, PITX1, PRDX2, JMJD1C, TUBA3C, SLC38A2, CHD1, ALOX5, SIGIRR, LCN10, HMGB1, DHX30, KDM1A, HTR7, VDR, IL37, SPINT1, CD276, CS, RAC1, USP14, FGL2, ALK, CDCA4, DHX9, NINJ1, RHOC, PGAM2, UCHL3, KAT5, CD44, DCN, ESRP1, MFGE8, ECT2, RPL7, WWTR1, SOCS3, FLG2, KRT33A, CXCL14, TRIM21, MAPK7, SLC7A11, MUC1, SESN2, HBA2, RPSA, CTSK, LRIG1, IL10, PLG, TRAF2, MARCO, FCGBP, HNRNPA2B1, CD74, MCCC2, NEDD4L, SHH, OPRK1, ERN1, CCR7, JAK3, PRKCZ, SHMT2, SRSF7, TCF3, RPS7, CSF1R, IL4R, DUSP3, FOLR2, LPAR3, SIK1, EGLN3, ASF1A, RPL18, NR4A1, SYK, MSR1, GPR55, ABCA1, P4HB, COPS8, HRG, NEU1, TWIST1, STAT5A, DRD2, KRAS, C1QA, MST1R, SBSN, EIF2AK4, EDN1, THOC5, HSPA5, F2, TNFRSF1B, COL5A2, CD163, CCL20, NNMT, RPL37A, ADAMTS10, IL6R, PAQR3, CMKLR1, LOXL2, RPL13, ANXA2, OLR1, NOS1, CD274, DHX15, HNRNPF, KLK10, MORC2, LGALS3, POU5F1, SRSF1, CXCR6, DIDO1, TNFSF4, USP10, IL4I1, VIPR2, CCL24, RCN1, TET1, ETS1, BACH1, RPL14, APOBEC3A, COL1A1, STAT6, NFIL3, PPP1CA, NR5A2, HES1, PXDN, TNIP1, SGMS2, PRKCA, RGS1, PDPN, TRIM24, HTR2B, CCR3, AGER, PDCD1, RPL28, ZBTB3, HMGN2, IRF4, SOD2, LDHA, USP12, RORA, KCNN4, NR4A3, RPL19, CD4, RGS12, IGFBP2, HSPB8, HNRNPH1, SPHK2, CSTA, SIRT1, EMILIN1, SIK2, CHI3L1, YTHDF2, KRT36, HHLA2, APOC1, CTSS, CSF1, PTK2B, MERTK, IFNG, NEDD4, NLRP12, YWHAQ, COPS3, ALDOA, TICAM1, ID3, SIAH1, TUBA1C, PCCA, PNPLA7, PRKAB1, TGFB3, RPS3A, PAK2, CASP8, SHPK, PLEKHO1, NREP, USP7, CTSC, DACH1, NR4A2, FOXO1, CREBBP, BST2, SMAD7, SCG2, HBD, CYP1A1, CD14, TSC2, PRKD3, ARG1, IL12A, DDX39A, SMAD4, NECAB3, SERPINF1, CASP14, AKR1B1, HMOX1, GCC1, SEMA4D, LGALS1, TUBB, MAFB, MANF, HNRNPR, DLGAP5, BCL2, ATXN2, NR1D1, SERPINE1, HDAC3, NOD2, NTRK2, PGF, JUN, DUSP1, TIRAP, AXL, AQP4, PARP1, HNF4A, VTCN1, IRF1, IRF5, RPS6, KRT82, CDC42, LPAR1, NAMPT, KL, TGFBI, NLRP3, IRS2, CNR1, LGALS12, RARRES2, ENO2, CETP, NOS2, C3, IL1B, TLR3, RPL18A, CMTM6, LGMN, TRAF3, CD209, MAP3K7, SENP1, SIRT4, PRKCB, UBE2D2, CARD9, AGPAT4, CCND1, SOCS1, CCL17, NUCB2, ATF3, SERPINB2, SLC2A1, CCL18, HNRNPAB, TRPA1, CLIC3, RPL36, XBP1, GBP2, IL32, EIF4A1, CAT, AKR1B10, ADIPOQ, SCRIB, STAT1, WDR82, GPBAR1, FNDC5, RPL7A, CSF2, CTNNB1, SLC40A1, AKT1, CHRFAM7A, RPLP2, ALOX15, HMGA2, ADIPOR1, KRT85, KRT77, CD200, HBA1, TUBA3D, INPP5D, LEP, NLRP7, CXCL11, MTOR, TGFB1, SIRT6, GSTM2, PEBP1, PTGS2, S100A9, IL26, ODC1, CXCL12, MMP14, SMYD3, ACE, BCL6, WNT3A, CALML5, PPP1CC, SIK3, FASN, RNF157, VAV3, FLT1, ZHX2, BDNF, CXCL13, ACLY, ZEB1, CEBPD, TIPE2, C5AR1, IL34, TPX2, PLA2G5, PTPRO, GDF15, NFKB1, MTDH, LMNB1, LONP1, CCL2, TLR4, PLA2G4C, CHTOP, IGF2BP2, KRT35, TNFSF11, NOP56, RBM17, FGF20, GRN, TNFAIP3, N4BP1, TNFRSF6B, B2M, RPL9, CALM2, S100A7, CD47, KLF6, KLF4, LCN2, CXCL16, MED1, SRSF5, FPR2, KRT83, IKZF1, CD86, YAP1, PIK3CA, DCLK1, COPS4, METTL14, IL1R1, ENG, TIPE1, RAN, CTHRC1, UBC, NRIP1, PCSK9, TRIB1, GPR132, CNR2, CPSF2, TREM1, CXCR4, AHR, NT5E, SAP30BP, NOX4, CCL5, RAB37, NODAL, USP18, HDAC1, STUB1, ISG15, LATS2, STAT3, GPR137B, KDM6B, NCOA4, RNASET2, TLR9, TLR2, IL17D, SPP1, SUCNR1, SULT2B1, IL16, ABCF1, MMD, AZGP1, TERT, PELI1, TERF2, APOE, ALDH18A1, PPP1CB, DCD, SUB1, VIPR1, JAG1, RPL17, DNMT3A, SFRP1, CRP, LAIR1, PIK3R1, AKT2, IRGM, CCL11, COPS7A, POU1F1, HNRNPC, PJA2, PTPN2, ZIC2, ZC3H12A, CX3CR1, CHIT1, VIM, PPARG, CD200R1, FBXO38, GATA3, SORBS2, SIRT5, MFHAS1, GRB10, MCAM, CCL3
Column: 13019_2026_4413_MOESM1_ESM.xlsx-Table_S6-Unnamed_1

Genes (499): CCL20, RPS3A, CMKLR1, IL1B, CRP, CD276, MAPK7, PLEKHO1, KLF4, CXCL14, CCL3, PAQR3, SPINT1, GPR132, ASF1A, CCL18, MMD, IL13, RPL11, RCN1, CTSK, ACLY, SIRT6, TNF, MST1R, SLC7A11, MED1, CSF1, TSC2, MORC2, CD274, STUB1, HNRNPA2B1, HDAC1, ABCA1, IL6, HMGN2, EIF4A3, PPARG, B2M, MCAM, TUBA3C, SIK3, CLIC3, DUSP3, FGF20, CCL24, RAC1, NAT8, YAP1, TGFB3, CCL17, SBSN, SOCS1, NR1D1, PITX1, RPL7A, NR4A3, LPAR1, AGPAT4, PIEZO1, PELI1, PCSK9, TNFSF11, ALDOA, RNASET2, SEMA4D, JMJD1C, UCHL3, HHLA2, CHI3L1, KCNN4, NOX4, NOD2, RAB37, SIK2, ALK, CSTA, NEU1, STAT5A, IL23A, APOE, PNPLA7, TGM3, USP18, SUCNR1, NEDD4, TPX2, COL5A2, CASP14, MSR1, SLC2A1, KDM1A, PLA2G4C, CD47, CD44, NODAL, SIRT4, LRIG1, KRT77, CHTOP, SERPINE1, SCG2, LGALS3, WDR82, LEP, GCC1, GATA3, EDN1, CCR7, CD4, CARD9, UBE2D2, GBP2, PAK1, HTR2B, HSPB8, SMAD3, TRIB1, TRPA1, RPSA, FOXO1, TERF2, RBM17, USP7, TRIM21, PTK2B, CCL22, PGF, COPS3, IKZF1, MFHAS1, ZHX2, PGAM2, NFIL3, TWIST1, NAMPT, IGF2BP3, TUBA3D, USP14, PPP1CC, PDCD1, KDM6B, OLR1, CHRFAM7A, HNRNPR, CXCR4, HSPA5, RPL9, HBD, INPP5D, RPL18A, NOS2, KL, VAV3, JUN, AHR, RHOC, RPL36, CD14, ILF3, NT5E, CD200, TCF3, ESRP1, SAP30BP, LPAR3, CXCL11, NR4A1, PLA2G5, IL4R, DIDO1, SOCS3, RPTOR, SGMS2, ERN1, FCGBP, NNMT, HTR7, CCL2, CALM2, RPL5, PARP1, ALDH18A1, HES1, SELENBP1, RPL37A, CCND1, NR4A2, CNR1, ODC1, PDPN, CD86, DCN, LMNB1, DHX15, EPSTI1, VDR, SHH, EIF2AK4, NECAB3, S100A9, NRIP1, MARCO, PRKCA, FGL2, IL6R, AKR1B10, DHX30, HBA1, FPR2, BDNF, SIGIRR, TNFSF4, SYK, LOXL2, PTPN2, TRAF2, NR5A2, RPL28, CSF1R, MTDH, STAT1, IL16, RPS6, APOC1, ECT2, SIAH1, CD209, IL4I1, BMP4, ADAMTS10, PPP1CB, ANXA2, RGS1, HMGA2, KRT85, LCN10, IRF1, AKT1, MFGE8, POU5F1, MANF, PEBP1, MCCC2, TNFRSF1B, BCL2L1, RPL7, RPS7, ENG, TET1, NEDD4L, PAK2, EGLN3, SFRP1, TNFRSF6B, CXCR6, AZGP1, ATXN2, HMOX1, PRKAB1, VTCN1, CEBPD, NOS1, TUBB, COPS4, SULT2B1, SERPINB2, NINJ1, ISG15, ADIPOQ, TIPE2, STAT3, HNRNPH1, COPS8, CS, SCRIB, RORA, CDC42, IRS2, LAIR1, IL12A, BST2, CASP8, TRAF3, PRDX2, CD200R1, FBXO38, RPLP2, PRKD3, BCL2, IL32, IFNG, HBA2, SESN2, GPBAR1, HNRNPF, MAP3K7, LONP1, SMAD4, TGFBI, NLRP3, STAT6, NCOA4, TLR2, TIPE1, NLRP12, TICAM1, SPP1, SRSF5, NLRP7, PTPRO, CHIT1, DCLK1, USP12, AXL, AGER, SMYD3, ETS1, RAN, C5AR1, RGS12, IL26, N4BP1, C3, GDF15, S100A7, VIM, KRT36, EMILIN1, TLR9, IGF2BP2, NFKB1, CTHRC1, CALML5, POU1F1, CPSF2, LGMN, HRG, PJA2, PRKCZ, TRIM24, PTGS2, NOP56, SHMT2, IL34, HNRNPAB, DHX9, MUC1, KLF6, RNF157, ABCF1, APOBEC3A, MMP14, MAFB, THOC5, RPL13, PXDN, AKR1B1, IL10, CTSS, LCN2, HMGB1, TGFB1, SUB1, FLT1, DLGAP5, SIRT5, PRKCB, RPL14, SOD2, ALOX15, CREBBP, DNMT3A, CD163, RPL19, ZEB1, AQP4, METTL14, TNFAIP3, KAT5, NREP, SPHK2, CCL11, SLC40A1, P4HB, GSTM2, KRT35, DCD, UBC, ENO2, USP10, DRD2, ADIPOR1, SLC38A2, SERPINF1, SENP1, TLR4, SORBS2, IL1R1, CXCL16, CCL5, IRF5, VIPR2, GRN, ALOX5, CX3CR1, GRB10, LGALS12, IRF4, CDCA4, COPS7A, LDHA, KRT83, NUCB2, VIPR1, PLG, HNF4A, RPS19, SRSF7, BCL6, TERT, IRGM, SRSF1, COL1A1, YTHDF2, CYP1A1, SHPK, SIRT1, FASN, NTRK2, PIK3CA, MERTK, CTSC, HDAC3, TLR3, ARG1, ACE, CAT, ID3, C1QA, KRAS, OPRK1, KRT82, LATS2, FLG2, CD74, SMAD7, XBP1, LGALS1, CSF2, IGFBP2, KLK10, TUBA1C, CHD1, ZC3H12A, HNRNPC, CCR3, JAK3, CXCL12, MTOR, RPL18, ENO1, SIK1, DACH1, PCCA, BACH1, TIRAP, WWTR1, F2, IL17D, WNT3A, CNR2, ZIC2, IL37, CMTM6, GPR137B, GPR55, RPL17, EZH2, FNDC5, YWHAQ, EIF4A1, DDX39A, CETP, KRT33A, ATF3, RARRES2, VEGFA, ZBTB3, PIK3R1, DUSP1, AKT2, TNIP1, CTNNB1, TREM1, JAG1, PPP1CA, CXCL13
Column: 13019_2026_4413_MOESM1_ESM.xlsx-Table_S8-Unnamed_1

Genes (499): RPL11, FOXO1, NLRP12, S100A7, PPARG, MARCO, TGM3, CHI3L1, ZC3H12A, CXCL13, WNT3A, DHX9, CD274, SIK1, GBP2, NR1D1, SCG2, GPR137B, PLA2G4C, IRS2, EGLN3, ANXA2, FCGBP, EMILIN1, IGF2BP2, S100A9, HDAC3, COL1A1, ZIC2, BCL2L1, ENO1, PITX1, GSTM2, CCL3, CSF2, RPL18, LPAR1, GRN, CCR7, CNR1, PAK2, JUN, HSPB8, VDR, FOLR2, RPTOR, DLGAP5, MTOR, CETP, AZGP1, SRSF1, ZHX2, NOS1, NODAL, C5AR1, AQP4, GATA3, C1QA, LONP1, ADIPOQ, STUB1, CEBPD, MANF, FBXO38, YAP1, PCCA, ALOX5, VIPR2, KLF4, HNRNPR, SLC38A2, TIRAP, ABCF1, POU1F1, MTDH, SBSN, RPL37A, CXCR4, RPL17, MFGE8, AXL, PEBP1, SMAD7, MED1, VEGFA, CD74, SERPINB2, MMP14, PGAM2, DIDO1, RPL18A, KRT35, EDN1, TIPE1, WWTR1, DNMT3A, IL23A, ALK, MMD, OLR1, CHRFAM7A, HSPA5, TNFAIP3, RNF157, TUBA3C, IL17D, HBA2, PLEKHO1, IRF4, BDNF, ATXN2, ALDH18A1, RPS19, TUBA1C, CCND1, GDF15, USP14, IL12A, ODC1, RPS6, MAP3K7, EPSTI1, NEU1, KLF6, CCL5, SEMA4D, NECAB3, CXCL14, CD44, DDX39A, RGS12, DCD, TERF2, NTRK2, RPL5, ETS1, ZEB1, SOD2, NEDD4L, TNFRSF6B, CASP8, CS, LRIG1, KDM1A, CCL18, LGALS12, CSF1, PRKAB1, CALM2, IL26, PGF, SGMS2, TET1, APOE, RORA, IL6, PIK3R1, DUSP1, USP7, HDAC1, CCL22, TGFBI, NFKB1, PRKCB, KRT33A, NOS2, RCN1, RNASET2, CRP, PDPN, RPL13, RPSA, GPBAR1, USP18, AGPAT4, IRF1, COPS3, FLG2, YTHDF2, KL, SENP1, TGFB3, BST2, SCRIB, CMKLR1, CX3CR1, ASF1A, TLR3, HES1, RPL19, OPRK1, PJA2, TNIP1, HNRNPA2B1, TUBB, SIRT5, AGER, IL1B, HNF4A, NUCB2, PXDN, SLC40A1, MORC2, SESN2, KRT36, CYP1A1, CCL2, LEP, IGFBP2, AKR1B10, SRSF5, DUSP3, RPL14, CXCL12, ADAMTS10, MCAM, VAV3, GRB10, FPR2, MSR1, PRKCA, RPS3A, NAT8, SORBS2, DHX30, NNMT, CD209, STAT1, GPR55, MAPK7, PPP1CB, VTCN1, KRT82, STAT5A, SPINT1, CDC42, JAG1, SIGIRR, VIM, F2, CARD9, BCL2, PTK2B, SAP30BP, IL16, SYK, RPLP2, IL37, SMAD3, IL34, SIRT4, CTSK, NOP56, MUC1, YWHAQ, IL13, PTPRO, RPL9, APOC1, FLT1, IRF5, CD163, PIEZO1, NFIL3, NINJ1, TICAM1, BACH1, IL6R, CHD1, LCN10, FGL2, CTSC, CD200R1, RAN, CCL17, SMYD3, SMAD4, TRIM24, CTSS, NRIP1, JAK3, AKR1B1, HMGA2, HRG, CSTA, PLA2G5, COPS8, CCL20, CXCL11, LGALS1, KRT85, TUBA3D, KRT83, STAT3, IL32, CXCR6, IFNG, KDM6B, SUCNR1, RBM17, CNR2, HMGN2, CD14, LCN2, CD86, ATF3, RPL7A, SERPINF1, SLC2A1, KAT5, FASN, SULT2B1, CPSF2, USP12, PIK3CA, LGALS3, STAT6, TGFB1, TNFRSF1B, NLRP3, ISG15, NEDD4, HTR2B, DCN, HMGB1, ESRP1, SELENBP1, NAMPT, NR4A1, CASP14, GPR132, ECT2, LPAR3, SHH, TNFSF11, EIF4A1, ALDOA, ARG1, ACLY, ZBTB3, IL10, HTR7, ERN1, POU5F1, UBC, KRAS, PLG, TNFSF4, TRAF3, EZH2, SLC7A11, SIRT1, AKT2, MCCC2, PELI1, UBE2D2, N4BP1, TNF, FNDC5, AKT1, BMP4, SIK3, ADIPOR1, HMOX1, HNRNPF, GCC1, NLRP7, THOC5, ID3, TPX2, CLIC3, CHIT1, LMNB1, SFRP1, NR4A3, IRGM, SOCS1, CHTOP, LAIR1, RARRES2, RPS7, USP10, CAT, MAFB, MERTK, DCLK1, PTPN2, AHR, IKZF1, LGMN, PCSK9, IGF2BP3, HNRNPC, NOX4, APOBEC3A, RHOC, DRD2, CTNNB1, NR4A2, IL4R, HNRNPH1, SIK2, ALOX15, KRT77, CD200, ILF3, CXCL16, NREP, P4HB, IL1R1, HHLA2, CTHRC1, CSF1R, NT5E, EIF2AK4, PTGS2, ACE, PRKD3, JMJD1C, CD276, CALML5, TSC2, CREBBP, WDR82, RPL7, COPS7A, RAB37, SIAH1, LATS2, TRPA1, SHPK, RGS1, B2M, COPS4, ENO2, IL4I1, SOCS3, CD47, TREM1, HNRNPAB, SERPINE1, TERT, EIF4A3, SUB1, LDHA, SPHK2, PDCD1, TRAF2, NOD2, PPP1CA, XBP1, HBD, PRDX2, TLR9, TCF3, INPP5D, MFHAS1, PRKCZ, RPL36, RAC1, RPL28, MST1R, PARP1, DACH1, HBA1, KLK10, CCL11, COL5A2, NR5A2, FGF20, BCL6, TRIB1, ABCA1, DHX15, PAK1, NCOA4, C3, VIPR1, PPP1CC, KCNN4, TLR2, METTL14, CCR3, PAQR3, TLR4, UCHL3, CMTM6, TWIST1, TIPE2, CD4, SHMT2, SRSF7, TRIM21, ENG, CDCA4, SPP1, LOXL2, CCL24, SIRT6
Column: 13019_2026_4413_MOESM1_ESM.xlsx-Table_S9-Unnamed_1

Genes (8): BCL2, C3, CD86, LRIG1, YAP1, CSF2, IL6R, CXCL16
Column: 13019_2026_4413_MOESM1_ESM.xlsx-Table_S10-Table_S10_SMR_Analysis_Results_of_pQTLs_-_GWAS_in_the_GCST006414_Atrial_Fibrillation_Cohort

Genes (170): APCS, MERTK, BDNF, IL34, VTCN1, SPP1, EDN1, C3, CHI3L1, CSF1, VAV3, NFKB1, CSF2, EIF4B, F2, FABP4, BCL2, IFNG, PLEKHO1, CASP8, TNF, GAS6, NTRK2, HMOX1, HAVCR2, PTX3, C1QA, IDO1, AFP, PLIN1, SCG2, IL1R1, HPSE, SEMA4D, PEBP1, RBM17, LMNB1, ACE, TNFRSF1B, CXCL10, EREG, HRG, AKR1B1, AGER, CASP1, SERPINF1, ENO2, NOS1, APOE, SBSN, CCL5, RARRES2, CHIT1, ARG1, DCN, IL4R, CD86, TRAF2, LONP1, FOXO1, IL10, CTSC, ENO1, CCL17, PTGES2, TNFSF11, CXCL16, TLR3, MRC1, CCL20, CD163, GDF15, ADIPOQ, CD209, TREM2, CSF1R, PLG, CCL2, VEGFA, SMAD3, CD4, TIPE2, MMP8, ENG, YAP1, SERPINE1, TP53, SOD2, FOLR2, PDCD1, CD5L, IL32, MFGE8, TRIM21, IGFBP2, SHPK, PRKAB1, NAMPT, SPINT1, CD276, FLT1, LGALS3, CCL11, SFRP1, ITGAM, KLK10, P4HB, IL6R, NUCB2, CCL18, GRN, BACH1, CCL24, INPP5D, CD200, IL6ST, GBP2, IL17D, CD274, CXCL13, TGFBI, NOS2, CD74, RNASET2, CTHRC1, OLR1, PGF, RPL14, M6PR, BST2, CCL3, MSR1, CXCL14, TGFB1, PCSK9, NINJ1, CTSS, CAT, IL16, RHOC, TNFRSF6B, SHH, MARCO, REG4, ADA2, LRIG1, CCL22, LGMN, CXCL11, TLR4, LCN2, CXCL8, ANXA2, CD14, MANF, ERN1, CD200R1, CXCL12, PARP1, NT5E, LGALS1, PRDX2, LAIR1, CCL15, APOC1, COL1A1, SIRT2, IL33, AXL, MCAM
Column: 13019_2026_4413_MOESM1_ESM.xlsx-Table_S11-Table_S11_SMR_result_of_pQTLs_GCST006414_Cohorts; 13019_2026_4413_MOESM1_ESM.xlsx-Table_S11-Unnamed_22; 13019_2026_4413_MOESM1_ESM.xlsx-Table_S14-Table_S14_SMR_Analysis_Results_for_eQTLs_in_the_GCST90043977_Cohort; 13019_2026_4413_MOESM1_ESM.xlsx-Table_S14-Unnamed_1

Genes (169): IL4R, ENO2, TNFSF11, CD4, LGALS3, LONP1, TIPE2, CTSC, APOE, PARP1, APOC1, MANF, HPSE, BST2, SCG2, CASP1, IL32, CCL3, CD200R1, IDO1, CHI3L1, CD276, CCL18, MSR1, CXCL14, EDN1, ERN1, NOS1, CD209, TGFBI, RPL14, NFKB1, SBSN, CD86, CD14, TRAF2, CCL20, EREG, PTX3, ACE, AXL, TLR4, CCL2, NTRK2, FABP4, CD163, LAIR1, NT5E, SPP1, ITGAM, GRN, CCL24, MRC1, TREM2, CCL5, VAV3, VTCN1, EIF4B, REG4, GDF15, CASP8, MARCO, CCL15, SERPINF1, HAVCR2, CCL22, LMNB1, BACH1, MMP8, RHOC, TNFRSF6B, AFP, CXCL16, CSF1, SMAD3, AKR1B1, ARG1, IL16, CXCL10, ENO1, MERTK, IFNG, CCL17, M6PR, PTGES2, PLEKHO1, IL33, IL17D, INPP5D, PDCD1, ANXA2, GBP2, MCAM, PLIN1, FLT1, CD5L, VEGFA, CHIT1, PEBP1, APCS, TLR3, SIRT2, KLK10, PCSK9, CD74, F2, TNFRSF1B, LCN2, NAMPT, IL6R, FOXO1, LGALS1, TGFB1, IL34, IL10, CD200, NOS2, SERPINE1, OLR1, ADIPOQ, LGMN, CD274, CXCL12, CAT, BDNF, MFGE8, SFRP1, C1QA, SHPK, DCN, CCL11, TP53, IGFBP2, NINJ1, IL6ST, IL1R1, RARRES2, CXCL8, HRG, PGF, YAP1, P4HB, FOLR2, TRIM21, SPINT1, HMOX1, PRKAB1, SHH, GAS6, PRDX2, CXCL13, COL1A1, ADA2, CXCL11, AGER, NUCB2, CTSS, CTHRC1, SEMA4D, PLG, ENG, BCL2, RBM17, CSF1R, RNASET2, CSF2, LRIG1, C3, TNF
Column: 13019_2026_4413_MOESM1_ESM.xlsx-Table_S11-Unnamed_2

Genes (168): IL17D, TREM2, CD14, SMAD3, TNFRSF6B, SERPINE1, PTX3, SFRP1, TNFRSF1B, CHI3L1, PLEKHO1, DCN, RNASET2, TIPE2, NTRK2, MMP8, CXCL14, ERN1, CTSS, PDCD1, CXCL8, CD4, SCG2, NOS2, CD163, ACE, EREG, AFP, CTHRC1, CCL2, AKR1B1, GBP2, ARG1, LGALS3, CCL11, IFNG, CASP1, SOD2, C3, FOLR2, AXL, TGFB1, MCAM, REG4, RPL14, RARRES2, GAS6, APCS, LGMN, CD276, RHOC, IL1R1, CD5L, CD74, LMNB1, BCL2, CCL18, CXCL11, ENG, PEBP1, CCL17, MSR1, NAMPT, FABP4, CAT, PARP1, TNF, CD274, CSF2, CSF1R, MARCO, ANXA2, SHH, TLR3, BACH1, BDNF, ITGAM, VEGFA, IL4R, CTSC, SEMA4D, CCL15, IL6R, VAV3, C1QA, PRKAB1, PCSK9, GRN, EIF4B, CXCL16, OLR1, VTCN1, CXCL12, YAP1, SPP1, CASP8, LCN2, FOXO1, TNFSF11, PGF, CCL22, CCL24, NOS1, IL6ST, CCL3, MFGE8, RBM17, IL33, CXCL13, EDN1, CD200R1, LRIG1, NFKB1, P4HB, ENO2, IL32, ADIPOQ, PRDX2, CSF1, TP53, BST2, CD200, PLG, SERPINF1, TLR4, SBSN, CCL5, SHPK, AGER, KLK10, LGALS1, COL1A1, HRG, LAIR1, NUCB2, PTGES2, CCL20, SIRT2, CHIT1, INPP5D, GDF15, HMOX1, MANF, MRC1, LONP1, IL16, SPINT1, NINJ1, TGFBI, CXCL10, HAVCR2, IL34, HPSE, ENO1, M6PR, MERTK, IDO1, APOE, NT5E, IGFBP2, ADA2, F2, CD86, APOC1, TRIM21, IL10, TRAF2, CD209
Column: 13019_2026_4413_MOESM1_ESM.xlsx-Table_S13-Table_S13_SMR_Analysis_Results_for_eQTLs_in_the_FinnGen_R10_I9_AF_Cohort; 13019_2026_4413_MOESM1_ESM.xlsx-Table_S13-Unnamed_1

Genes (421): RPL7A, PAK1, PGF, MAPK7, SUB1, VDR, CXCR4, ASF1A, IFNG, PPP1CB, YWHAQ, NFIL3, ZEB1, CCL2, THOC5, ENG, IRGM, NR4A2, ATF3, MSR1, IL17D, NODAL, MERTK, LATS2, ENO2, SPHK2, TRIM21, B2M, TLR9, BCL2, PTPN2, SERPINB2, NUCB2, IRF4, HMGB1, MMP14, MMD, ABCA1, RHOC, LDHA, CX3CR1, TNFRSF1B, CNR2, KAT5, TGFB1, ALOX5, SEMA4D, CD14, PPARG, STAT3, RPL14, NRIP1, RPL28, CD44, SELENBP1, KCNN4, ALDH18A1, SMAD7, SIK1, SHMT2, MFHAS1, GPR132, CDCA4, LAIR1, SULT2B1, ZHX2, LPAR1, N4BP1, SIAH1, TGFB3, SYK, EDN1, RPS7, IRS2, CSTA, TLR4, CD47, PRKD3, SERPINF1, CLIC3, EZH2, HNRNPH1, LGALS1, EIF2AK4, USP14, TRAF2, RPL17, HMOX1, NOP56, HDAC3, RPL5, RNF157, FGL2, VIM, ADIPOR1, IRF1, USP18, NLRP12, AKT2, RPTOR, CALM2, ECT2, CD4, TUBA1C, IL34, S100A9, MCAM, ACE, CHI3L1, RPL36, NR4A1, CSF1, GSTM2, KLF6, DUSP1, USP10, LOXL2, RPS6, NLRP7, CXCL16, JAG1, RARRES2, HMGN2, AKR1B1, PEBP1, PRDX2, CEBPD, RPS3A, PPP1CA, GBP2, PIEZO1, SOCS3, P4HB, FOLR2, IGF2BP2, SIRT5, SIRT6, BACH1, SRSF1, HBA1, CD200R1, ACLY, MCCC2, CCND1, RORA, FBXO38, CTSK, RAC1, RGS1, STAT5A, CHTOP, MANF, TCF3, TICAM1, PNPLA7, CREBBP, SRSF5, EPSTI1, STUB1, RCN1, PTGS2, HBA2, PIK3CA, ZBTB3, PAK2, KRT77, BCL6, CD74, YTHDF2, SLC2A1, C3, LONP1, HNRNPAB, SMYD3, EGLN3, GATA3, IL6, PXDN, USP7, UBE2D2, PJA2, NEU1, WDR82, JMJD1C, MAFB, SCRIB, HDAC1, AGER, KLF4, PRKCA, SOCS1, LGMN, FLT1, SFRP1, CXCR6, ALK, LCN10, TET1, CTSC, RPL7, EIF4A3, DHX9, IL16, LGALS12, ANXA2, FOXO1, POU5F1, NT5E, SIRT4, CS, INPP5D, RPL11, UCHL3, JAK3, DDX39A, C1QA, ATXN2, HNRNPF, CASP8, CD200, SMAD4, COPS8, APOBEC3A, RPL19, VAV3, COL5A2, NAMPT, FASN, NR4A3, RAB37, LEP, CPSF2, ALOX15, NOD2, SLC38A2, MORC2, CARD9, IL4R, DIDO1, COL1A1, MTOR, MFGE8, MAP3K7, RBM17, LMNB1, CHIT1, PCCA, RPS19, RPSA, TNFAIP3, HNRNPC, IL4I1, SLC40A1, DHX30, KL, HHLA2, VEGFA, IKZF1, PARP1, OLR1, TNIP1, AKT1, SRSF7, ZC3H12A, PIK3R1, CSF1R, CD86, ALDOA, MED1, TNFSF4, MTDH, CD274, SLC7A11, IGF2BP3, EMILIN1, UBC, NECAB3, TERT, RGS12, VIPR1, BCL2L1, TRIB1, SIK3, SORBS2, NINJ1, LPAR3, PELI1, ERN1, PRKCZ, ABCF1, PAQR3, SMAD3, PPP1CC, KDM6B, BMP4, ID3, SERPINE1, FNDC5, CCR3, CNR1, HSPA5, GCC1, C5AR1, ENO1, AXL, SUCNR1, PLEKHO1, COPS4, TRIM24, RPL9, PTPRO, SIK2, SAP30BP, IL23A, CDC42, RNASET2, DNMT3A, ILF3, VIPR2, KRAS, HES1, IL10, NFKB1, RPL37A, MST1R, CAT, SGMS2, COPS7A, GPR137B, CMTM6, RPL18, LCN2, DUSP3, IL6R, SIRT1, RPL18A, DHX15, GDF15, FPR2, TRAF3, NLRP3, ARG1, KRT36, ODC1, GPR55, GRN, RAN, HBD, KDM1A, TUBB, TERF2, RPL13, HTR7, TGM3, TIPE1, CD209, COPS3, CETP, ISG15, TLR2, BST2, LRIG1, CTSS, USP12, IL1R1, TLR3, TIRAP, TSC2, IRF5, TIPE2, AHR, NEDD4L, SENP1, IL32, SPP1, NR1D1, HNRNPR, STAT1, SIGIRR, SESN2, GPBAR1, STAT6, ETS1, MARCO, HNRNPA2B1, NREP, IL12A, PTK2B, JUN, CD276, WWTR1, CD163, TREM1, GRB10, IL1B, LGALS3, DLGAP5, IGFBP2, TGFBI, PDCD1, EIF4A1, ADAMTS10, CHD1, PLA2G4C, CCR7, NEDD4, TNFSF11, AGPAT4, MUC1, APOE, TNF, SPINT1, NOS2, PRKCB, METTL14, TPX2, CMKLR1, XBP1, CTNNB1, SHPK, PRKAB1
Column: 13019_2026_4413_MOESM1_ESM.xlsx-Table_S16-Unnamed_1; 13019_2026_4413_MOESM1_ESM.xlsx-Table_S16-Unnamed_4; 13019_2026_4413_MOESM1_ESM.xlsx-Table_S16-Unnamed_5

Genes (105): PAK2, ATP5F1A, GPBAR1, PCCB, BCL2, PNPLA7, RPL9, CPSF2, CD4, MFGE8, TNFSF4, CAT, KAT2B, SIRT5, SHPK, RAC1, DROSHA, TMT1B, RPL29, IL32, ENO1, GSTM2, RNF157, MS4A7, PLA2G5, CARD9, VAV3, PRKD3, CTSS, IL17D, ALKBH5, EIF4B, CHTOP, THOC5, H3-3A, POU5F1, MERTK, BST2, NINJ1, AKT2, MFHAS1, TIRAP, RPS3, ALOX15, LONP1, ADA2, SIRT6, CXCL16, RPL28, CD276, CD274, SIGIRR, TUBA3C, RPLP2, DDX17, CASP8, PTK2B, NAMPT, PLGRKT, RPSA, TLR4, YWHAQ, RPS8, NME1, RORA, RCN1, H2BC5, SYK, HMGB1, UCHL3, RPL13, GPR137B, HTR2B, SEMA4D, LPAR1, NOS2, ALOX5, CTSK, LGALS1, RACK1, RGS12, DIDO1, VTCN1, PRKCA, RPL10, CLIC3, IRF5, UTP18, ESRP1, CHRFAM7A, EIF2AK4, NAT8, CETP, PPARG, CD200R1, GRN, SPINT1, AKR1B1, BTK, PPP1CB, EEF1AKMT3, KLK10, AGER, PLA2G4C, MST1R
Column: 13019_2026_4413_MOESM1_ESM.xlsx-Table_S18-Table_S18_Comprehensive_SMR_Analysis_Results_for_Tissue; 13019_2026_4413_MOESM1_ESM.xlsx-Table_S18-Unnamed_1

Paper: PMC13681819
